Paper: PMC8120168
Source: Rummagene, which extracts columns of genes from supplementary tables. Genes are given as human symbols even where the study used another organism, and not in the table's order.

Column: jcav12p3575.nxml--Unnamed_0
Caption: Table **2**  Correlation of the genes in the signature with m6A methylation regulators in PCaFTOALKBH5METTL3METTL14WTAPZC3H13KIAA1429RBM15YTHDF1YTHDF2YTHDC1YTHDC2HNRNPC
Genes (13): ALKBH5 FTO HNRNPC METTL14 METTL3 RBM15 VIRMA WTAP YTHDC1 YTHDC2 YTHDF1 YTHDF2 ZC3H13
